Paper: PMC12815785
Source: Rummagene, which extracts columns of genes from supplementary tables. Genes are given as human symbols even where the study used another organism, and not in the table's order.

Column: DataSheet1.pdf-1-Unnamed_2
Genes (10): ANPEP FUT4 MPO ITGB3 CD14 FCGR1A ITGA2B TFRC CD33 CD36
